Paper: PMC8134504
Source: Rummagene, which extracts columns of genes from supplementary tables. Genes are given as human symbols even where the study used another organism, and not in the table's order.

Column: 41467_2021_23269_MOESM8_ESM.xlsx-Differential_expression_analysi-Unnamed_3
Caption: comparison post-hoc analysis was used to identify significant differences between all groups (Supplementary Data **2**)  Supplementary Data 2
Genes (202): ABL1, ACACA, ACTB, AKT1, AKT1S1, AR, ARAF, ARID1A, ATG3, ATG7, ATM, ATR, ATRX, AXL, BABAM1, BAD, BAK1, BAX, BCL2A1, BCL2L1, BCL2L11, BECN1, BID, BIRC3, BRAF, BRD4, CASP3, CASP7, CAV1, CCNB1, CCND1, CD274, CDC25C, CDH1, CDH2, CDH3, CDK1, CDKN1A, CDKN1B, CDKN2A, CHEK1, CHEK2, CLDN7, CMC2, COG3, COL6A1, CREB1, CTNNB1, DPP4, DUSP4, EEF2, EEF2K, EGFR, EIF4E, EIF4EBP1, EIF4G1, ELK1, ERBB2, ERBB3, ERCC4, ERCC5, ESR1, ETS1, FASN, FN1, FOSL1, FOXM1, FOXO3, G6PD, GAB2, GCLM, GJA1, GLS, GLUD1, GYS1, GZMB, H2BC3, H3-4, HES1, HK2, HSBP1, HSPA1A, IGF1R, IGFBP2, INPP4B, IRF1, IRS1, JAG1, JAK2, JUN, KAT2A, KDR, KIT, LCK, LDHA, LRP6, MAP2K1, MAPK14, MAPK3, MAPK8, MAPK9, MCL1, MDM2, MET, MIF, MKNK1, MMP2, MSH6, MSI2, MTOR, MYC, MYH11, MYT1, NAPSA, NDRG1, NF2, NFKB1, NOTCH1, NOTCH3, NRG1, PAICS, PAK1, PAK4, PARK7, PARP1, PDCD4, PDGFRB, PDK1, PEA15, PGR, PIK3C2A, PIK3R1, PKM, PLCG2, PLK1, PMS2, POU5F1, PREX1, PRKAA1, PRKAA2, PRKAR1A, PRKCA, PRKCB, PRKCD, PTEN, PTK2, PTPN11, PXN, RAB11A, RAB25, RAD51, RAF1, RB1, RBFOX3, RBM15, RICTOR, ROCK1, RPA2, RPS6, RPS6KA1, RPS6KB1, RPTOR, SDHA, SHC1, SLC16A4, SLC1A5, SLFN11, SMAD1, SMAD3, SOD2, SOX2, SRC, STAT3, STAT5A, STMN1, TFAM, TFRC, TIGAR, TP53, TP53BP1, TRIM25, TSC1, TSC2, TTF1, TUBA1A, TUFM, TYRO3, UBAC1, ULK1, VASP, VTCN1, WEE1, WIPI1, WIPI2, WWTR1, XBP1, XRCC1, YAP1, YBX1, YWHAB, YWHAZ, ZAP70
